Gene lists read by software from the paper's tables and supplementary files (Rummagene). Names were converted to human gene symbols, whatever the organism studied; row order is not kept.

Genes (28): ADGRE2, BRCA2, CCNE1, CDK4, DLEU7, DLG2, DMD, ELAVL2, HMGA2, HRAS, KIT, LINGO2, MAP2K4, MAPK7, MDM2, MET, MYOCD, PIK3CA, PMP22, PTCH1, PTEN, RB1, RICTOR, TIE1, TOP3A, TP53, TSC1, TSC2
Column: main.nxml--Unnamed_0
Caption: in each histological subtype are reported and classified according to the signaling pathway impacted (**Table 2**)  Incidence of actionable molecular alterations in each histological sub types and according to signaling pathway involved.Only genes with more than one genomic alteration are presented in this table.LMS = leiomyosarcoma, UPS = undifferentiated pleomorphic sarcoma, LPS = liposarcoma, RMS = rhabdomyosarcoma, ESS = endometrial stromal sarcoma, GIST = gastro-intestinal stroma sarcoma, SS = synovial sarcomaRTK pathwayKDR (VEGFR2)KITMETPTPRTIE1Cell cycle pathwayCCNE1CDK4CDKN2A (P16/INK4)RB1PI3K pathwayPIK3CAPTENRICTORTSC1TSC2RAS pathwayHRASp53 pathwayMDM2TP53Hedgehog pathwayPTCH1OtherADGRE2BRCA2DLEU2DLEU7DLG2DMDELAVL2HMGA2LINGO2MAP2K4MAPK7MYOCDPMP22TOP3ATUSC7

Paper: PMC7509228
